Paper: PMC9420116
Source: Rummagene, which extracts columns of genes from supplementary tables. Genes are given as human symbols even where the study used another organism, and not in the table's order.

Column: 42003_2022_3846_MOESM6_ESM.xlsx-Supplementary_Data_3-Supplementary_Data_3_Significance_analysis_of_mRNAs_in_histone-high_vs_-low_cells
Caption: histone-high vs. -low cell lines (FDR < 0.1). The mRNAs of 96 out of 12**3**  Supplementary Data 3
Genes (375): PPFIBP1 TGFB1 IGF2R ANKRD30A MYO5B MRPS22 PLOD3 ANXA6 ZNF587 RPL14 MRPS23 KIF22 AKT1S1 FNDC3B LPIN1 POLDIP2 UXS1 NEFH PLOD1 VIM SLC25A35 PON2 LARP6 CTSL MTX2 SELENOH TANGO6 DNAJB6 RAB18 MAN2B1 EMP3 RRP9 GNL3L PRELID3B ANK3 ARMCX3 CDK5RAP1 IKBIP MBD2 IFFO2 ZYX PNPT1 WWTR1 PWP1 KIF3C MFSD12 TUFM FAM50A PAK6 AIFM1 DLG3 TIGAR HADHA TGS1 PEX5 TNFAIP3 WDR81 HMGN2 XIRP1 NUMBL RELCH PWWP2A TIMM17A P3H1 FILIP1 ANKRD52 STARD3NL RASSF3 TSTD1 CDCA5 NRP2 FTL CDC123 MYO6 MYH3 MIB1 PDP1 EPCAM CCDC88A RIOX2 WDFY1 DAB2 RGPD5 L3HYPDH PLPP1 BICD1 EPDR1 SAPCD2 HMOX1 SPINT2 FEZ2 RND3 SH3KBP1 LRPAP1 CTNNBIP1 GOPC CBX5 CLDN7 ZNF385A MXRA7 STAM2 SPRYD4 HSPB8 ZNF580 RIOK1 CCDC91 MPV17 HNRNPUL1 C1orf198 CLPX CACHD1 DPYSL5 PRSS23 LHPP CHTOP GPATCH4 SHKBP1 ESRP2 PLAT NSUN2 CYB5A BAG2 IMMT EIF5A2 H1-4 ECHDC1 PTRH1 SLC35A3 STARD10 TMF1 KMT5C HSPA13 TRAM2 TPST1 NOCT ELMO3 CCPG1 SLC25A20 MAIP1 MAP7D3 MIPOL1 SCO1 ULK3 H1-5 SSBP1 ABCF2 C5orf24 MSRB3 PPP1R13B HMGB2 WDR55 ITGA5 PIK3R3 CHCHD4 RELB TIMMDC1 HID1 ZNF706 CDKL5 ZNF629 ERAL1 SAMHD1 UQCRC1 CTSA FKBP14 NAGPA EBAG9 NUMA1 MICA CENPQ ZNF335 DYNLL2 TMPO RPP14 CNTNAP1 PRPH GNG10 OARD1 SERINC3 CEP63 ARSA NPM3 UBXN7 MSN TNFRSF1A TGOLN2 ACOT9 ARVCF DCBLD2 GSTK1 S100A10 CYFIP2 UQCRC2 IGF2BP3 ARHGAP11A COX11 MYADM NBEA SLC15A4 LGALS1 GNB4 HMGB1 ARFGEF3 TAPT1 TGFBR2 ENO2 CD44 CERS1 COL6A1 BAK1 RFLNB RAB32 GCC2 MYO5C B4GALT5 TXNDC15 CDC42BPB CMTM3 H1-0 TMLHE AKR1B1 CIRBP AATF RANGAP1 HSPA4 MEF2A GAR1 CEP20 SIRPA SC5D ATG13 TSPO CNP THYN1 H1-10 BCL2L13 GULP1 PROCR UBE2H FGF2 DLD FMNL1 LLGL2 DENND2D APOL2 PRR15 HADHB BICD2 GSN PRDX2 ALAS1 VAMP7 KATNAL1 IGF2BP2 ZNF622 STMN1 PTRH2 GOLGA1 ADA CRCP HIBCH PDCL3 HMOX2 KIRREL1 GSTT2 SPECC1 CHCHD3 VRK1 P4HA2 JPT2 SLC35F6 VEZF1 TTC9 CRTAP POLR1F PSMC5 AGPS ARHGEF40 SS18L1 POLR2L CLDN3 GFPT2 PLEKHB2 CENPC FOSL2 ELF2 PPOX TRIM32 H1-3 CKAP2L CENPN TAX1BP1 PDE3B PYM1 GLRX5 HP1BP3 COLGALT1 HMGB3 HARS1 MBD1 PARP1 ZNF646 GIPC1 ELAC2 PSMA4 CDCA2 LAMA1 RFX2 SMARCA5 H1-2 RNF14 IL6ST THG1L C1QBP ZNF48 DNAAF5 FKBP9 CCDC9B EXOG OFD1 MTIF2 POFUT1 SYNE2 TRMT61B ELAPOR1 PMPCA HCCS FNBP1 LZTS1 OSTM1 DCAF6 MAPK13 CALML3 SPART TMUB2 SEC31A PELI2 MIMS1 KDM2A OXNAD1 CCP110 ESRP1 CEBPD RNF216 SCARF2 LSM10 CENPU MDP1 RWDD1 NUDT19 CCDC51 LAMC1 FAHD2B NEFL RTN3 TOR1AIP1 STAG1 CALU RMI2 SEPTIN6 NDUFA11 SPARC HPCAL1 VAT1 ARPC1A OSGEPL1 STARD7 SCO2 BOP1 ZNF777 ZNF184 SQSTM1 WDR91 FAM111B DCAF8

Column: 42003_2022_3846_MOESM9_ESM.xlsx-Supplementary_Data_6-Supplementary_Data_6_Weighted_protein_ranks_for_the_classification_of_histone-high_cell_lines
Caption: We conducted a small-scale siRNA high-content imaging screen of cell cycle-corrected H3 levels (Fig. **6**)  Supplementary Data 6
Genes (243): NUDT19 HIBCH NUMA1 CCPG1 THG1L OSGEPL1 C1orf198 CBX5 STARD7 HCCS TIMMDC1 COLGALT1 DCBLD2 HP1BP3 SPART HMGB2 ARHGEF40 SMARCA5 IMMT FKBP14 MXRA7 HMOX2 HARS1 TUFM PTRH2 CRTAP PRDX2 WDR91 CDCA2 LGALS1 MDP1 LAMC1 CCDC51 HSPA13 SYNE2 IKBIP UQCRC2 VAT1 RRP9 ARVCF WDFY1 BAG2 PWP1 VEZF1 CENPU ECHDC1 CTSA ARMCX3 MAIP1 MSN P3H1 RANGAP1 CKAP2L THYN1 AKR1B1 EXOG SPECC1 PROCR CCDC88A SPINT2 DNAAF5 WDR81 BCL2L13 MBD1 HADHA C5orf24 LLGL2 SELENOH RAB32 PNPT1 PSMC5 CIRBP TGOLN2 CCDC91 SCO1 GAR1 AKT1S1 GOPC CDK5RAP1 DNAJB6 BICD2 NSUN2 DCAF6 SIRPA TAPT1 NBEA POLR1F GSN LHPP L3HYPDH PLOD3 PDCL3 ZNF706 SQSTM1 CD44 EPDR1 TGS1 MBD2 SCO2 UBXN7 FKBP9 CENPC UXS1 CHCHD4 CDC42BPB PARP1 NEFH ACOT9 NPM3 IL6ST GULP1 ARPC1A SLC15A4 CDC123 ERAL1 IGF2BP2 HMGB3 APOL2 ZYX RPL14 MAP7D3 PON2 RIOK1 GNB4 PDP1 GCC2 ESRP2 ENO2 IGF2R UQCRC1 CDCA5 TMF1 DCAF8 ITGA5 CHTOP CNTNAP1 P4HA2 TRIM32 RIOX2 FMNL1 COL6A1 CTSL HSPA4 PSMA4 C1QBP AIFM1 SPRYD4 DAB2 PLOD1 GNL3L MTIF2 ANK3 RNF14 CLPX UBE2H PRPH SH3KBP1 TSTD1 AGPS RAB18 GLRX5 NAGPA JPT2 HMOX1 PYM1 ABCF2 FTL OFD1 EPCAM PPFIBP1 VRK1 ESRP1 LRPAP1 OSTM1 STAG1 FOSL2 FAM50A CALU SEC31A CNP POFUT1 GIPC1 TMPO RELCH WDR55 KIRREL1 MRPS23 ZNF622 GOLGA1 PPOX FNDC3B CCDC9B ELAC2 HMGB1 DLD SLC25A20 KIF22 MIB1 TAX1BP1 KDM2A HADHB RAB35 MRPS22 MYO6 TRMT61B SPARC HNRNPUL1 VIM ZNF629 FAHD2B ADA IGF2BP3 SLC35F6 TOR1AIP1 AATF MTX2 NRP2 CYB5A STMN1 S100A10 RTN3 STAM2 POLDIP2 CYFIP2 GSTK1 ARSA CHCHD3 SEPTIN6 GPATCH4 SSBP1 VAMP7 PEX5 TIGAR ALAS1 PTRH1 OXNAD1 MAN2B1 HMGN2 FNBP1 PMPCA ANXA6 BOP1 SAMHD1

Column: 42003_2022_3846_MOESM10_ESM.xlsx-Supplementary_Data_7-Supplementary_Data_7_Weighted_protein_ranks_for_the_classification_of_histone-low_cell_lines
Caption: density-associated proteome by their ability to predict histone dosage (Supplementary Figs. 9a–f, Supplementary Data 6–**7**)  Supplementary Data 7
Genes (246): RELCH SELENOH FOSL2 THYN1 IMMT THG1L VIM DNAAF5 CDCA2 IKBIP SEPTIN6 ELF2 PPFIBP1 HSPA4 GIPC1 CDC42BPB BOP1 GSTK1 C1QBP MRPS22 JPT2 PMPCA ARHGEF40 NAGPA SLC25A20 NEFH IGF2BP2 DCAF8 MBD1 MIB1 TAX1BP1 DAB2 CKAP2L MRPS23 FTL KDM2A RPL14 VAMP7 HMGB2 TIGAR KIRREL1 LGALS1 HADHB C5orf24 TUFM ZNF706 ARVCF SAMHD1 ARPC1A COL6A1 ACOT9 HADHA CALU CCDC51 HCCS KIF22 DLD AKR1B1 TOR1AIP1 CYFIP2 WDR81 WDR55 RIOX2 CENPC COLGALT1 BAG2 OSTM1 HIBCH ERAL1 RGPD5 SSBP1 ALAS1 GOPC PEX5 PDCL3 UXS1 AGPS RELB CLPX TIMMDC1 STMN1 ANXA6 NSUN2 FAM50A GAR1 FKBP14 GNB4 GSN SLC15A4 TMPO GOLGA1 TRIM32 DCBLD2 OFD1 ITGA5 MAN2B1 IGF2BP3 ZYX GCC2 FKBP9 MAP7D3 NUDT19 PRDX2 PRPH POLR1F SH3KBP1 CBX5 HNRNPUL1 SYNE2 RNF14 DCAF6 CNTNAP1 SEC31A PYM1 SMARCA5 DNAJB6 MYO6 SERINC3 SPART VAT1 SPINT2 ARMCX3 HARS1 GNL3L UBE2H CCDC91 CDC123 UQCRC2 BICD2 CRTAP P4HA2 SCO1 UQCRC1 RIOK1 FAHD2B RAB18 COX11 STARD10 L3HYPDH CYB5A HMGB3 MDP1 ESRP2 FNDC3B PTRH1 POFUT1 ECHDC1 CHTOP ADA NUMA1 GLRX5 PLOD3 SCO2 TAPT1 ANK3 CCDC88A CTSL ARSA MSN AKT1S1 UBXN7 CTSA SIRPA NPM3 P3H1 MAIP1 TMF1 MBD2 VEZF1 CHCHD3 PLOD1 TGOLN2 POLDIP2 PSMA4 RRP9 STAG1 RAB32 CCDC9B PPOX RANGAP1 LRPAP1 CHCHD4 HMGN2 ZNF629 SPARC ZNF622 SLC35F6 ENO2 SQSTM1 RTN3 CDCA5 CIRBP BCL2L13 PPP1R13B CDK5RAP1 GULP1 HMOX2 MXRA7 AATF EPCAM PDP1 FMNL1 EPDR1 PWP1 GPATCH4 TGS1 VRK1 OXNAD1 SPRYD4 CCPG1 ESRP1 SPECC1 MTX2 RAB35 APOL2 ABCF2 CENPU ELAC2 PON2 WDFY1 TSTD1 MTIF2 WDR91 C1orf198 PTRH2 HP1BP3 CNP LLGL2 STAM2 PNPT1 PROCR TRMT61B AIFM1 HSPA13 IGF2R NBEA LAMC1 PARP1 S100A10 STARD7 CD44 PSMC5 HMGB1 OSGEPL1 FNBP1 IL6ST
